Paper: PMC7939499
Gene lists read by software from the paper's tables and supplementary files (Rummagene). Names were converted to human gene symbols, whatever the organism studied; row order is not kept.

Column: oarrr-13-23.nxml--Gene_Symbol
Caption: genes that usually support cardiovascular and metabolic manifestations: ROR1, INPP5F, ACSM3, TTN and IGK (**Table 1**)  List of Selected Coding Differentially Expressed Genes Between A and B Twins. Coding DEGs with a Relevant Physiopathologic Role Were Extrapolated from the Comparative Gene Expression Analysis (Fold Change Cutoff ± 2.0; Total DEGs= 163, of Which Coding DEGs= 36), by Combining the IPA Bioinformatic Analysis with the Literature (Input: Function/Disease Search)ACSM3CEACAM1CEACAM8CLEC4DDMDFMODIGKCINPP5FMMP8ROR1TTN
Genes (10): ACSM3, CEACAM1, CEACAM8, CLEC4D, DMD, FMOD, INPP5F, MMP8, ROR1, TTN
